Source: Rummagene, which extracts columns of genes from supplementary tables. Genes are given as human symbols even where the study used another organism, and not in the table's order.

Genes (344): GRK7, CSF1R, CHEK1, CAMKK1, PKN2, PRKD1, OSR1, TLK1, BLK, IRAK1, RIOK1, IRAK4, DAPK3, STK10, MAPK7, CSNK1G2, PIK3CA, CDK5, MAST1, EPHA3, AAK1, CDK8, MARK2, EPHA6, PRKD3, BRSK2, NEK11, ERBB3, PRKCH, BMX, ULK3, BMPR2, PLK3, STK25, NEK7, EPHA7, CAMK2G, RIPK2, ULK1, MAP3K4, PIP4K2C, AKT2, NTRK3, TESK1, MYLK4, FLT4, PIP4K2B, NEK6, NTRK1, CDK2, DAPK1, FYN, AURKA, NLK, LIMK1, PTK2B, NTRK2, HUNK, BTK, CSNK1G3, CDK9, PHKG1, MYLK, CDC42BPB, CDK11A, CAMK1G, TRPM6, STK33, MAP2K2, MAP4K4, CDC42BPG, GRK1, HIPK2, HIPK3, CHUK, DCLK3, LYN, PLK1, AKT3, PRKX, TIE1, MAP4K5, PKMYT1, EPHB3, CDC42BPA, MAP2K4, EPHB1, NEK4, CAMK1, TGFBR1, PDGFRA, INSRR, MAP2K3, CLK3, CDKL5, ABL2, TNK2, RPS6KB1, MTOR, PKN1, GAK, SRC, PAK6, CSNK2A2, ULK2, MST1R, MAP3K1, EPHB2, IKBKB, SRPK3, PRKG1, MST1, CIT, LATS1, SBK1, FRK, DSTYK, CAMK2A, IRAK3, HCK, SRPK1, CAMK1D, MELK, EPHA1, NUAK1, EPHA5, ACVR2A, CSNK2A1, PDPK1, CDK11B, AURKC, ACVR1B, EPHA4, PTK2, BMP2K, LCK, MAP3K19, SRMS, MAP4K2, DYRK1A, CDK13, MAPK8, NEK2, MAPKAPK5, STK17A, PHKG2, MAP3K3, MARK1, RIOK3, PIM2, TGFBR2, PIK3C2B, ACVR1, STK35, MAP3K13, TYRO3, STK39, ROCK1, PAK5, CDK14, TEK, CASK, PAK2, RIPK1, PIK3CB, HIPK4, MAP3K6, PDGFRB, STK3, AKT1, PIM3, ROCK2, EIF2AK2, MAPK3, MAP3K11, MAK, CHEK2, PAK1, DCLK2, MKNK1, CLK1, TNK1, KDR, NEK1, MAPK9, NEK3, FLT3, TNNI3K, MAP3K9, EPHB4, MAP2K7, LATS2, PIK3CG, STK32C, NEK5, SNRK, EPHB6, STK17B, SGK3, TXK, RAF1, PIM1, CDK3, ROS1, EPHA2, DCLK1, TAOK1, CDK16, MYLK2, PI4KB, ERBB4, MET, KIT, CDK15, ERBB2, PIK3CD, MINK1, DYRK2, ERN1, TAOK2, MYO3B, STK26, ALK, CDKL3, GSK3B, SYK, RIPK4, PTK6, MAP4K3, MAPK1, GSK3A, COQ8B, GRK4, PRKD2, MAP3K10, MAP2K6, ACVRL1, STK32B, RET, CDK18, CLK4, MUSK, CAMKK2, PRKCE, CAMK2D, EGFR, NUAK2, CSNK1G1, RIOK2, SLK, LIMK2, SRPK2, CAMK2B, TBK1, FES, PIP5K1C, CDK17, CILK1, MAP3K15, LTK, SIK3, CLK2, MAP4K1, FLT1, MAP3K2, PAK3, WEE2, TSSK1B, FER, FGFR4, COQ8A, MATK, MAPK10, MAPK15, MAP3K20, MYO3A, DDR2, IGF1R, STK38L, DMPK, EIF2AK1, FGFR3, ANKK1, MAP2K5, SIK2, STK36, PLK4, FGFR1, DAPK2, DDR1, NIM1K, PIK3C2G, PRKG2, PRKCI, MAP3K5, MKNK2, CDKL2, MERTK, TTK, IKBKE, AURKB, FGFR2, PIP5K1A, STK32A, CSNK1A1, STK16, VRK2, TEC, CDKL1, FGR, MARK3, STK11, CSNK1D, ITK, MAPKAPK2, WEE1, CDK7, DYRK1B, EPHA8, TNIK, ZAP70, CSNK1E, MAP2K1, PAK4, HIPK1, CSK, LRRK2, BMPR1B, TLK2, AXL, NEK9, BRSK1, PRKCD, MARK4, TAOK3, INSR, STK24, BRAF, PRKCQ, ACVR2B, BMPR1A, CAMK4, CSNK1A1L, PLK2
Column: pone.0282166.s009.xlsx-Sheet_1-Unnamed_1
Caption: data. We have included the minimal anonymized dataset in Supporting Information as listed below: **S2 Table**  Complete KINOMEscan dataset.The data represent percent control (%CTRL) as the percent of each kinase that remains bound to the immobilized ligand. Therefore, a value of 0% control equals 100% blocking of kinase-ligand binding, while a value of 100% equals no binding of each compound to the target kinase.(XLSX)  Click here for additional data file

Genes (373): SLK, NEK3, CDKL2, FLT3, BRSK1, TLK1, CAMK1, EPHB4, MAPK15, PHKG1, DAPK3, MAP2K4, MYO3A, ITK, EPHA5, PIP5K1C, TAOK2, CSF1R, INSRR, TYRO3, FLT1, CAMK1D, RPS6KA4, FYN, MAP3K3, ULK3, MAP3K13, DYRK1B, NUAK2, MAP3K2, MAK, CDC42BPA, PIK3CA, MAP3K15, ZAP70, STK4, TESK1, SRMS, LIMK2, MST1R, TTK, RPS6KA6, MAP3K4, CAMK4, JAK3, MAPK14, RIPK1, BMX, PLK4, STK26, ANKK1, PRKG1, CSK, PDGFRB, DDR2, MARK3, DCLK1, STK38L, MAPK10, MAP4K1, RPS6KA5, HIPK2, BMPR2, CSNK1G3, CSNK1E, CDK7, ULK2, CDK2, CDK14, ALK, STK10, ROCK1, PRKCH, MET, PAK2, MKNK1, EGFR, EIF2AK1, MAP2K1, CDK11A, MARK2, MTOR, GAK, NTRK1, TNK2, CILK1, MAP2K6, FLT4, RIOK3, DYRK1A, EIF2AK2, CDK3, MAP3K7, ERBB3, MYLK2, PLK3, NTRK3, BRSK2, ERBB4, MAPK7, CSNK1G1, NEK1, PRKAA1, CDKL1, RIPK4, MAPK8, TSSK1B, CDK8, RAF1, STK32C, PI4KB, PRKACB, BMPR1A, RPS6KB1, SBK1, EPHA3, GRK7, LRRK2, STK17A, IKBKE, BTK, TNK1, PRKCI, MAP3K11, FRK, MAP2K2, CSNK1A1, LCK, PTK6, LIMK1, ABL2, MERTK, PIP5K1A, TAOK1, STK24, CSNK1A1L, CDK17, CDK11B, PRKD1, KIT, MAPK9, LYN, VRK2, MARK4, EPHA6, TGFBR2, IKBKB, SRC, CSNK1G2, BMPR1B, MAPK6, CAMK2D, DAPK1, MAP2K5, MAP3K1, HIPK4, CAMKK1, CSNK1D, PHKG2, EIF2AK4, DAPK2, PRKD3, PIM1, MATK, SIK1, MKNK2, CDK13, CAMK2G, NEK4, STK16, MAP3K19, AXL, BMP2K, GSK3A, PRKCQ, RPS6KA3, ACVRL1, EPHA8, ULK1, PIP4K2C, HUNK, LTK, PRKACA, FGFR3, SGK3, CDK19, ROCK2, PAK4, PAK6, PIK3CB, IRAK4, EPHA7, PRP4K, LATS1, DYRK2, TNIK, EPHB2, MYLK4, MAPK13, MELK, TXK, GRK4, CIT, TGFBR1, HCK, CDK18, AURKA, FGFR2, MYLK, CHEK2, PRKD2, PAK5, PDGFRA, TYK2, MAP4K5, CASK, ACVR1, JAK1, SYK, TNNI3K, YES1, CDKL3, EPHA2, RPS6KA1, CDK5, MAPK3, PRKAA2, CSNK2A1, ABL1, TBK1, MAP3K6, MAP4K4, RIOK1, PKN1, RPS6KA2, HIPK1, PLK1, ERN1, WEE1, DCLK2, LATS2, MAPK11, PDPK1, PAK3, BRAF, EPHA4, SIK2, CHEK1, AURKB, SNRK, MAP3K10, DMPK, STK11, ERBB2, CLK3, MINK1, MAPKAPK2, PRKCD, FGR, GSK3B, NLK, GRK1, NEK11, STK17B, PTK2B, PIK3C2B, STK32B, MAPK1, TEC, MAP3K12, SRPK1, EPHB1, CHUK, NEK9, STK33, CAMK2A, HIPK3, CSNK2A2, STK32A, EPHA1, DDR1, PIK3CG, PIM3, TEK, MAPK4, MUSK, STK35, KDR, TRPM6, PKN2, PLK2, PTK2, AAK1, PAK1, WEE2, PIP4K2B, MARK1, IRAK1, SRPK3, MAP4K3, MYLK3, RET, RIPK2, CAMK1G, AKT1, CLK1, MAPKAPK5, OXSR1, FER, CDC42BPB, IRAK3, PRKX, MAST1, NEK7, COQ8B, AKT2, AKT3, MAP2K7, INSR, JAK2, STK36, MAP4K2, PIM2, ACVR2B, EPHB3, CDK16, STK3, AURKC, STK39, CDC42BPG, MAP3K20, NTRK2, PKMYT1, MAP3K9, TAOK3, CLK2, STK38, ROS1, TIE1, CLK4, PIK3CD, MYO3B, CAMK2B, CDK4, NUAK1, FGFR1, ACVR1B, FGFR4, NEK6, FES, NEK5, NEK2, MAPK12, PIK3C2G, ACVR2A, DSTYK, SRPK2, CDK15, CDK9, MAP2K3, CAMKK2, IGF1R, TLK2, BLK, PRKCE, MAP3K5, RIOK2, COQ8A, PRKG2, DCLK3, STK25, CDKL5, EPHB6
Column: pone.0282166.s009.xlsx-Sheet_1-Unnamed_2

Genes (24): PLCG2, ATF2, CARD11, RELA, TSC2, AKT1, PRKD2, PRKD3, RAF1, ERF, ETV3, PIK3AP1, IKBKG, PRKCB, ELK1, IKBKB, AKT2, YBX1, SLC9A1, RPS6KA1, MAPK1, PEA15, MAPK3, AKT1S1
Column: pone.0282166.s012.xlsx-S5_Table-Unnamed_2
Caption: **S5 Table**  Sorted phosphosites of BTK-related effectors in both TMD8 and U-2932 cells.Phosphosites of BTK-related effectors in both TMD8 and U-2932 cells were sorted from S3 Table and S4 Table and the responsible kinase and/or function of each phosphorylation site are described.(XLSX)  Click here for additional data file

Paper: PMC10004634
